Paper: PMC11563684
Source: Rummagene, which extracts columns of genes from supplementary tables. Genes are given as human symbols even where the study used another organism, and not in the table's order.

Column: jci-134-170669-s066.pdf-4-GBP3
Genes (10): HFM1, MCCC1, SLC34A1, SEC23A, EPS8L3, PKP4, MADD, CCDC18, GBP7, BMF

Column: jci-134-170669-s067.xlsx-Sheet1-List_of_genes_with_roles_in_ovarian_functions_and_meiosis
Genes (456): CNTD1, NR0B1, RECQL4, RAD51C, CRTC1, EIF2B2, ERCC6, TRIM37, MSH4, ZFX, POU1F1, TACR3, CDC25B, MT-ATP6, AIRE, B4GALT1, MSH5, NOBOX, RAD1, TRIP13, AURKB, AMBP, DMC1, IL11RA, SYCE3, ADAMTS1, ERCC2, NOS1, FANCA, NDC80, MLH3, VDR, DCAF17, NPM2, NLRP7, NANOS3, PIWIL2, WT1, PROP1, LHCGR, FAAP20, NPR2, HSD17B4, TAF4B, CPE, FLRT3, HROB, SIRT7, DMRT1, POR, PTGS2, HNF1A, SHOC1, XPC, PGRMC1, FEZF1, SOHLH1, GNAS, ZP2, LEP, PANX1, MEIOB, RAD21, EME2, REC114, GDI1, DIAPH2, DDR2, WDR11, FBXO5, EME1, BRME1, SGO2, CYP11A1, CYP21A2, BCL2L11, FAN1, PTTG1, SLC2A8, MEIKIN, PPARG, MAJIN, SPIDR, HSD11B1, BTBD18, ANOS1, CENPC, BRIP1, TGFBR3, MCM9, RMI1, FANCM, NCOA1, AXL, SYCP2, LHX8, DAZAP1, TERB2, CYP17A1, EXO1, AREG, DDX11, RAD50, MAEL, FBXO43, MSH2, ASTL, PDE3A, H6PD, CCNB3, PMS2, CSF2, ZSCAN21, P3H4, SRC, BLM, RNF216, REC8, CCND2, FGFR1, RAD54B, TUBB8, DPPA3, AMHR2, TOPBP1, DAZL, F5, GHR, ZP1, SLX4, F2, SYCP2L, FKBP4, CKS2, ZP3, TNFAIP6, PRL, INSL3, SUN1, PGM1, PRDM1, NR5A1, PIGA, PLK1, CEP120, FANCC, CHEK2, BAG6, AHR, ESRP1, ANTXR1, TOP3A, HSF2BP, HOXA10, CCDC39, BCL2L2, FZD4, NANOG, CORT, BSX, LPAR3, FANCE, TP63, NDC1, EGR1, EIF2B5, PMM2, HAX1, UBB, RNF212B, LHB, FANCG, CCNE1, YBX2, HORMAD2, CCDC141, RCBTB1, NR5A2, CDKN1B, EIF2B4, MSH6, SF1, UBE2A, ACVR2A, TAC3, MYBL1, PROKR2, PSMD13, KISS1R, LFNG, CD9, CLDN14, ERCC4, ACSL4, CPEB1, ATG7, BRCA1, IL17RD, CCNE2, RNF44, GPR3, NLRP14, PRLR, WNT4, UBE3A, NBN, POF1B, ZCWPW1, FANCB, SRD5A1, HK3, PAX8, WEE2, FGF8, CBS, ERCC1, RAD54L, SPO11, POLR3H, SYCP1, GALT, FOXB1, CCNA1, PDE4D, AMH, TERF1, GDF9, EIF2B3, THBS1, TERB1, OXT, NUP107, NR2C2, PTPA, RNF212, MOV10L1, XPA, INHA, DUSP6, ZP4, PMS1, PPP6C, NOS3, HOXA11, FANCI, FMR1, BMPR2, WNT7A, STRA8, LHX3, FOXL2, FOXJ3, HSF1, FANCD2, NRIP1, CCNB1IP1, GNRHR, TEX15, PTTG2, ESPL1, XRCC4, BCL2, PNPLA6, PTGFR, SYCP3, NOG, OXTR, KASH5, WRN, AGO4, FOXO3, MEI1, FSHR, AURKA, SOHLH2, RAD51AP2, SMAD1, POU5F1, HELQ, MT-ATP8, NPEPPS, CCNB2, STAR, EREG, M1AP, TEX12, RECQL, CSF1, CCNO, OVOL1, MOS, MND1, KIT, BMPR1B, HS6ST1, NSMF, ABCA1, CHD7, GGT1, MRE11, SYCE2, TUBA4A, SGO1, SPRY4, PCYT1B, CLPP, ESR2, MDC1, FST, CD81, NR3C1, TOP3B, KISS1, BMP15, MEI4, TP53AIP1, ATRX, PLCB1, STAG3, MUS81, SOD1, C1orf146, LIF, INHBB, FGF17, FOXJ2, SOX10, DNMT3L, MCM8, KHDC3L, PRORP, MKKS, BUB1B, MLH1, PTX3, LATS1, AARS2, PADI6, TEX19, RAD51B, PATL2, DDX4, FMN2, CENPS, ANKRD31, STAT3, SEMA3A, FIGLA, PSMC3IP, CDK4, TOP6BL, TERT, DLGAP5, GCKR, KLHDC3, EHMT2, HARS2, BRDT, FAAP24, BRCA2, GNRH1, FANCL, ERCC3, MRPS22, HSF2, BRWD1, NLRP5, BSG, SIRT1, TKT, AURKC, ING2, SMC1B, SOX8, EIF4ENIF1, EIF2B1, BMP8B, ZAR1, CENPX, HMX3, CDK2, MEIOC, NDP, IMMP2L, IRS2, XRCC2, BMAL1, SLC25A31, GJA4, SYCE1L, SALL4, TSHB, PALB2, RAD51D, UBR2, RAD21L1, ZFP36L2, CFAP91, ATM, BMP4, TDRD9, SLC29A3, ESR1, POMZP3, TOP2A, HORMAD1, AFP, ERAL1, PRDM9, TWNK, RAD51, SPATA22, SHBG, TOP2B, NLRP2, UBE2B, IGF1, CDKN1C, SMC3, LHX1, SULT1E1, ATG9A, MCPH1, BTG4, TIAL1, SYCE1, CENPB, IHO1, TCF21, DMRTC2, HSPA2, TRIM75, TLE6, PTGER2, DHCR24, FANCF, OTX1, CYP19A1, IL6ST, FAAP100, SH2B1, POLG, LMNA, TEX11, SMAD5, SOX3, TNFRSF1A, SCARB1, PROK2, FSHB, HFM1, PSMA8, RPL10L, FOXO1, ANXA5, LEPR

Column: jci-134-170669-s068.xlsx-genes_with_validated_variants-BRCA2
Genes (53): HSF1, WEE2, ZP4, ATM, GNRHR, ESR2, ERCC6, GCKR, RCBTB1, CORT, TOP6BL, SPIDR, SHBG, FAN1, TRIM37, TEX15, ZAR1, RAD21L1, PMS2, WDR11, SUN1, HFM1, WRN, AMHR2, DMC1, ERCC2, FANCL, ZP2, RAD51B, KPNA7, NR5A2, SGO2, ERCC3, TSHB, CFAP54, NOBOX, TNFAIP6, ZP3, CCNO, PMS1, NLRP2, PADI6, HORMAD2, CHEK2, IMMP2L, EXO1, FSHR, SOX8, RECQL, NOS3, BRCA1, NPEPPS, PPP6C

Column: jci-134-170669-s071.xlsx-Fig_4A-Unnamed_2
Genes (8): FOXL2, SYCP2, MEIOB, KASH5, TOP6BL, MEI1, HFM1, MAJIN
